Paper: PMC12571907
Gene lists read by software from the paper's tables and supplementary files (Rummagene). Names were converted to human gene symbols, whatever the organism studied; row order is not kept.

Column: 41590_2025_2290_MOESM1_ESM.pdf-7-KLRC1
Genes (15): KLRD1 KLRF1 KLRG1 LAYN MKI67 NCAM1 NCR1 NCR3 NKG7 NMUR1 PDCD1 PTGDR2 SELL SPON2 TGFBR3

Column: 41590_2025_2290_MOESM1_ESM.pdf-7-RORA
Genes (15): RORC RUNX2 RUNX3 SMAD4 SOX4 TBX21 TCF4 TCF7 TOX TOX2 TSC22D3 TYROBP VIM ZBTB16 ZEB2
